Paper: PMC8917986
Gene lists read by software from the paper's tables and supplementary files (Rummagene). Names were converted to human gene symbols, whatever the organism studied; row order is not kept.

Column: NIHMS1763555-supplement-mmc2.xlsx-ST3_Gene-based-Unnamed_1
Caption: summary of the assessment and scoring methods for the various studies is presented in **Table S1**
Genes (11): PHF2 FOXP1 CSE1L FOXP2 DCAF5 SGCD GSDME EXD2 TRIM26 FAM120A GALNT16

Column: NIHMS1763555-supplement-mmc2.xlsx-ST8_eQTL-Unnamed_2
Caption: summary of the assessment and scoring methods for the various studies is presented in **Table S1**
Genes (32): FOXP2 CTSS ARFGEF2 PREX1 TRIM27 CCDC8 CSE1L SGCD ADAMTSL4 MLLT11 ZSCAN23 ZSCAN12 FAM120AOS WNK2 MINDY1 GOLPH3L TMEM35B SCAND3 ANXA9 PNMA8A ARNT C1orf56 GSDME STAU1 CDC42SE1 ZMYM4 HORMAD1 DDX27 PNMA8B SEMA6C CERS2 BNIPL

Column: NIHMS1763555-supplement-mmc2.xlsx-ST9_Splicing_eQTL-Unnamed_2
Caption: summary of the assessment and scoring methods for the various studies is presented in **Table S1**
Genes (8): ZNFX1 GOLPH3L SEMA6C GSDME STAU1 CSE1L CDC42SE1 FAM120AOS
